Paper: PMC11976698
Gene lists read by software from the paper's tables and supplementary files (Rummagene). Names were converted to human gene symbols, whatever the organism studied; row order is not kept.

Column: JMS-60-e5137-s002.xlsx-Sheet1-Elements_only_in_12-Hour
Genes (27): WDFY1, HACD3, PRPS1, RAB23, VAMP3, MOB4, TPM4, VSX2, KRT8, CLDN1, IRF6, ATP5PF, CALU, CMBL, NCS1, VBP1, UBXN1, DENR, HM13, URB2, COX15, PPP6R3, RBBP5, IFT25, ITPR2, PGK2, FUS

Column: JMS-60-e5137-s002.xlsx-Sheet1-Elements_only_in_48-Hour
Genes (55): CBX4, WBP4, SRSF4, TSSC4, GTSF1, JUND, LAGE3, NUCB1, ARNT, PNISR, PTPN2, SURF4, LAMB2, BMS1, TOX4, THRB, PLEK2, CWC27, POLR1G, HMGN5, PDCD11, SNX7, PTMS, SYF2, SMNDC1, GDPD1, NHEJ1, PSMG1, KITLG, EBNA1BP2, TFG, TRIR, STAM, CDCA5, RAP2A, RTF2, RPF2, LAMP2, YIPF3, FOXK1, TOM1, STMN1, RBM28, GRSF1, PLCD1, STMN2, FOSL1, RMP64, CIAO2B, RPS19BP1, SPRY4, KAT7, SDE2, SPEN, ZMAT2

Column: JMS-60-e5137-s002.xlsx-Sheet1-Elements_only_in_72-Hour
Genes (61): FADD, CDC16, PLIN2, SLC30A7, AP1M2, DFFB, ASF1B, ALG6, RCL1, RBM19, AFP, COX6C, SMYD3, PCBP3, HMGA1, VPS39, NARF, ERAP1, AHSG, SBNO1, DNMT1, PPIA, PBK, PTTG1, BIRC6, SCN2A, ELP4, TAP2, SYNE2, HSF1, RELCH, TMED5, TTC27, NFU1, SBDS, RSF1, KDM5C, CLU, RRP1, MTCH1, RBM3, PZP, UBR5, RPA2, KIF23, ITIH2, SMC4, CD63, PLD3, TRUB1, STEEP1, MSMO1, GPN1, WDHD1, RIF1, HAUS5, ABT1, TTC4, DOHH, DKK1, ATRX

Column: JMS-60-e5137-s002.xlsx-Sheet1-Common_elements_in_12-Hour_24-Hour_48-Hour_and_72-Hour
Genes (8): KIFC1, ANLN, CCNB1, PER1, AURKB, PRC1, TMF1, TACC3

Column: JMS-60-e5137-s002.xlsx-Sheet1-Common_elements_in_48-Hour_and_72-Hour
Genes (36): CD109, PPT1, CIRBP, UTP25, WDR46, DHRS2, CCN1, UHRF1, GBA1, LARP4, RSBN1, DHX37, NOL7, COG3, CLPX, MTUS1, TIMP1, TFRC, RPF1, LARP1, DDX56, FAT1, ELF3, DUT, SCPEP1, PPIL2, BUD23, TPX2, KIF11, WNT16, RBM34, SURF6, AGAP1, RRP36, SLX9, HAT1
